Gene lists read by software from the paper's tables and supplementary files (Rummagene). Names were converted to human gene symbols, whatever the organism studied; row order is not kept.

Genes (29): AKAP9, CENPF, COL1A2, CRABP1, DLK1, ENO1, FTL, GAP43, GPC3, HMGB2, HSP90AA1, HSP90AB1, LUC7L3, MAP1B, MAP2, NASP, NREP, PEG10, PTMA, RTN4, STMN1, TMSB10, TOP2A, TTC3, TUBA1A, TUBA1B, VIM, WLS, WSB1
Column: ugae012.nxml-Table_1-Gene

Paper: PMC12430023
